Source: Rummagene, which extracts columns of genes from supplementary tables. Genes are given as human symbols even where the study used another organism, and not in the table's order.

Genes (7): PCSK9 APOC3 NPC1L1 APOB ANGPTL3 PPARA HMGCR
Column: AMS-21-4-199622.nxml-Table_I-Drug_targets

Genes (9): PCSK9 LPL HMGCR NPC1L1 LDLR TG APOB APOC3 PPARA
Column: AMS-21-4-199622-s1.xlsx-Supplementary_Table_SVII-Unnamed_1

Genes (9): ABCG5 HMGCR APOC3 LDLR APOB LPL PCSK9 PPARA NPC1L1
Column: AMS-21-4-199622-s1.xlsx-Supplementary_Table_SIX-Supplementary_Table_SIX_Heterogeneity_and_pleiotropy_tests_of_instrument_effects_Drug_Target

Paper: PMC12509816
